Gene lists read by software from the paper's tables and supplementary files (Rummagene). Names were converted to human gene symbols, whatever the organism studied; row order is not kept.

Genes (572): TTC24 EMILIN1 IGLL5 ZNF445 ADAM10 EEF1D CAVIN2 CLTC SRC STX7 AK2 TMEM109 PLXNB1 PLEC CPB2 TMEM40 CFH MYL9 SPCS3 AGT MTPN FLOT2 PECAM1 C4B GNAS SAA4 MYLK PPIB DMTN TUBB CP ARL6IP5 FLOT1 SPTBN4 ITGB1 ADH4 SPTA1 KRT2 MDH2 ADD1 WASF2 HP ACADVL KRTDAP ANXA2 MYL6 GNG5 PIGR PRDX5 IFT70B THBS3 CMTM6 SPP2 HSP90B1 EEF1A1 AP1G1 INF2 MLEC COLEC11 PRR33 MCU SAA2 DNM1L TUBA1C YIF1B LTBP1 CCT3 PARVB ATP5ME SERPINB1 AMBP KRT17 ABHD16A APOA4 TREML1 CMTM5 TFRC PKM CD59 GP9 TAGLN2 TUBB1 ABRACL TMED10 CD5L UBR7 SLC44A1 LIMS1 UQCRC1 SEC22B BCAP31 EPB41 C8G P4HB ANK1 DBN1 VAMP7 DECR1 HSPA9 TNXB CFHR1 CPN1 EHD1 TNS4 PF4 C4A ATP5MF LGALS3BP FN1 RAC2 TMBIM1 SERPINA1 ACTG1 CLIC1 ATP5MK SAA2-SAA4 MASP2 TALDO1 HSPA6 SLC25A3 CD36 B2M ATP5PO GNB1 CCT8 SLC2A1 FHOD1 GSN WDR87 CNST SLC2A3 ITGA2 PPP2R1A PHB2 TF CFI CYB5B APOA2 STIM1 NHERF1 GNAI2 LCAT NBEAL2 KRT77 SHBG MSN ARHGDIB PSMA7 ATP8A1 ATL3 C2 ILK YWHAE ATP5PB MPIG6B C8B LRG1 MFGE8 KRT16 TPM4 FLNC KRT4 SLC14A1 CFL1 FGB C7 ETFA APOA1 MPP1 RASGRP2 CTTN ACO2 ACTBL2 SCAMP2 ITGA6 ANG HSPB1 AZGP1 CYFIP1 ARPC4 YWHAQ TPM1 CD58 HPR F12 RHD AFM APOL3 SERPINA3 F13A1 RHAG UQCRC2 A2M COX7C SERPINA6 CD151 PTPRC GAPDH CFB DMBT1 CLDN5 PLEK TLN1 RBP4 DCD FBLN1 PGLYRP2 TMED2 NIPSNAP3A GPX1 C1QA FANCC TGFB1 CDS2 IGFALS LDHA PPBP APOA5 APOD ADD2 RAB1A HABP2 CCT2 ATP1A1 RTN3 PRDX3 ATP2B4 EHD3 LGALS7 ITIH3 APOH HLA-A CALM3 SLC25A11 CCT4 ACTN1 SLC4A1 ADGRF4 EEF1G ITGA2B ESYT1 LMAN2 CD47 UBASH3B LRBA C3 ETFB PDE5A MASP1 SMIM1 SUGP1 VAPA SELENOP PSMA3 CANX ATP2A2 RAB10 KRT13 IQGAP2 UBA52 CMIP ANK3 GOT2 ALDOA C1QBP S100A9 ITGB3 CAMP GYPC GYPA KRT5 H4C1 PPIA VDAC3 LDHB SACM1L APOC1 HBD METAP1 NME2 YWHAB CRTAC1 VAMP8 CALD1 NAV2 TMOD3 CISD2 APOB RTN2 SERPINF2 VASP ATP5F1B ACTR2 RPN1 APOM F2 LRRFIP2 APOF H2BC21 MYL12B CORO1A HBA1 PLG CAPZB TUBB4A C6 ARPC1B APOC3 PGRMC1 WDR1 RASA3 TST LCP1 DLST SOD2 RNH1 LPA VCL RAB14 CAND1 AHSG MMRN1 FERMT2 TTN YES1 RAB7A TPM2 CLIC4 F5 SLC25A6 TUBB2A DIAPH1 SCIN RPN2 DNAJB7 KRT10 ATP5F1A TEKT1 DAD1 TUBA8 MAOB FGA GNA13 ANO6 STX11 C1S C1QB HSPA12A FERMT3 ATP2A3 BIN2 SERPINA7 PPIF CD44 SERPINA10 ADH5 BPIFB1 UQCRB HSPA5 RAB6B SERPING1 PF4V1 UGP2 CD99 DHRS7 DLD SAA1 PON1 ECHS1 GP1BB S100A8 PROS1 KRT6C YWHAZ HSPE1 KEL CAPNS1 LRRC59 C5 ENDOD1 C4BPA HBB C4BPB ABCB6 ROCK2 AQP1 PLTP PFN1 GNAQ MPO SPTB SERPINA4 VTN DYNLL1 C1R ACTR3 ARF3 ITIH1 ATP5F1D VDAC2 APOE CD9 STXBP2 ALB TUBA4A COX7A2 KNG1 ALDH16A1 CORO1C FCER1G KRT14 PRSS3 VDAC1 SEPTIN6 SLC29A1 ARPC2 HSD17B4 S100A4 ALOX12 TUBB4B NAP1L1 RAB1B HSPD1 MYO5A HLA-G FGG STOM ACTN3 RTN4 IGF2BP1 GOLM1 TPM3 HSPA1L F11R RAB32 ENO1 ENO3 PDLIM1 SGSM1 ANGPTL6 HADHA KLKB1 C8A RDH11 CLU COLEC10 ACTB HSPA8 TSPAN9 SDHA GSR CERS2 CPN2 ARPC5 PTGS1 CNN2 PDIA3 MYH14 EPB42 ORM1 CALR CDC42 ECM1 ME2 SERPINC1 GPLD1 APOC2 YWHAH SELP HLA-C PRG4 FLNA SCN2A CLEC3B CAPZA1 H2AC20 TUFM TOR4A RAB27B HSD17B12 CYB5R3 A1BG TTR NNT ACTN4 ITIH2 HLA-B ABCB9 CAPN1 GP1BA GNAI3 HRG MYH9 GC PHB1 GPX4 ARHGAP45 TCP1 YWHAG PIP4K2A NCKAP1 APOC4 C9 TUBAL3 PLP2 ANK2 JCHAIN GPD2 CA1 THBS1 CAP1 PPP1CB SSR4 GANAB KRT1 FLG SERPIND1 FHL1 PRDX6 TUBA1B CS EEF1A2 SLC25A5 SCCPDH KIF2A LUM TMOD1 PDIA6 ITIH4 CAND2 FCN3 JUP UNC13D ARF4 CAPZA2 ZYX C1QC APMAP APCS LY6G6D LBP PCBP1 VWF KHNYN VAMP3 F9 RAP2B VCP PTPRJ TMSB4X CKM TUBA1A SNAP23 IDH2 HSP90AA1 PRSS1 DDOST SERPINF1 APOL1 ENO2 TBXAS1 IMMT ACTA1 ICAM2 GPX3 HGFAC FCN2 RAP1B HPX KRT9 BLVRB ORM2
Column: nl4c02076_si_002.xlsx-Supp_Data_1-Unnamed_3

Genes (293): LRG1 SSX2IP EPB42 P4HB AFM EEF1G ECPAS UQCRC1 TUBA8 VTN SERPIND1 INPP1 PPBP ROCK2 LIMS1 LTBP1 ATP5F1B CAPZB MYH9 RAB27B ACTN1 C9 ARL6IP5 HBB PKM TPM4 TBXAS1 APOA2 SMIM3 AMBP FGB F11R CALR APOD DLST TMED10 C7 APMAP C4B RASGRP2 APOC1 CLTC GANAB ITGA2B ITGB1 YWHAZ F13A1 ITGB3 MDH2 APOC3 CANX SLC2A1 RPN1 PFN1 PLEK TMEM198 VCP ARPC4 STIM1 TUBA4A WDR1 HSPE1 MASP2 APOE APOC2 CYB5R3 PLG CAPNS1 SAA2 PPIF APOC4 ACTB C5 SNAP23 ITIH1 RAB10 C3 SELENOP HLA-B GPX3 ZYX FGA CS TPM3 HSPA5 C1QC GPX1 SEC24B APOB SERPING1 APOA4 TENM3 MYL9 EPB41L5 ELOVL1 HRG TTR CMTM5 KLKB1 HSPB1 PARVB MYL6 CLU SLC7A11 ATP5F1D C8B CAPN1 ENDOD1 RPN2 STOM VDAC1 CAPZA2 OGA HSPD1 PHB2 SLC25A3 C4BPA C1S ITIH3 ITIH4 BIN2 A2M ADAM10 C1QA FCN3 C6 GPD2 TFRC ITIH2 APOF PSMA5 FGG ALOX12 AZGP1 PECAM1 ATP2A2 FLOT1 EHD1 GOLM1 GYPC VDAC3 ANKRD18B ORM2 CAPZA1 MMRN1 PGLYRP2 ATP5F1A SAA1 CD14 EMILIN1 SERPINC1 LY6G6F SACM1L A1BG AGT PRDX6 B2M PDLIM1 ATP2A3 ATP5PO EHD3 CD59 CNDP1 GC FLOT2 IGL CFI FN1 CKM ANK1 PROS1 TUBA1B UQCRC2 HPX KRTDAP DBN1 HSPA8 FCN2 ADD1 C8A OR10K2 CAP1 C4BPB TF SERPINA10 TUBB1 CD5L SERPINA1 CDS2 CA1 ORM1 MYH14 GYPA COX4I1 AHSG EPB41 GP1BA VMO1 SAA4 TLN1 AQP1 DNM1L CFB GAPDH SOD2 CD9 SPTA1 PLP2 SSBP2 TUBB4B HLA-A LBP DMTN C1R STX11 NAA60 APOH LYZ CORO1C CMTM6 FHL1 HBD SERPINF2 ACTG1 VWF GP9 FLNA VDAC2 VCL ITGA6 ENO1 YWHAH APOA5 MLEC F2 PON1 ENO3 CLIC1 RTN4 RDH11 C1QB HBA1 ALDOA CFH HPR APOL1 APOA1 MCU ILK KNG1 CD36 MTMR6 SERPINA6 C4A CORO1A PTGS1 PTPRC LPA IGFALS YWHAQ RAPGEF6 TMSB4X GP1BB C8G YWHAE ACTBL2 HP SERPINA3 CP SPTB APCS S100A9 ARPC1B ITGA2 ADH4 HPS3 APOM IDH2 JCHAIN TMED9 GOT2 F5 SLC4A1 LGALS3BP DECR1 FERMT3 GNAI2 CAVIN2 TNXB GNB1 IQGAP2 CD47 SELP
Column: nl4c02076_si_003.xlsx-Supp_Data_2-Unnamed_3

Paper: PMC11328176
